Gene lists read by software from the paper's tables and supplementary files (Rummagene). Names were converted to human gene symbols, whatever the organism studied; row order is not kept.

Genes (1047): ABCD2, ABHD5, ABI2, ABI3, ABLIM1, ACADVL, ACE, ACOT7, ACP3, ACSL1, ACTN4, ACVR2A, ACVR2B, ADAM23, ADAM9, ADAMTS1, ADGRE2, ADGRE5, AGFG1, AGPAT4, AGTRAP, AHSA1, AIF1, AIM2, AIRE, AKAP11, AKIRIN2, AKT3, ALDH2, ALDH3B1, ALDH5A1, ALOX5, ALOX5AP, AMIGO1, AMIGO2, AMY2B, ANKH, ANKRD22, ANKRD50, ANO9, ANPEP, ANXA11, ANXA5, AP4S1, AP5B1, APBA2, APBB1, APLP2, AQP3, AQP9, ARAP1, ARG1, ARHGAP15, ARHGAP25, ARHGAP4, ARHGAP5, ARHGDIB, ARHGEF3, ARHGEF40, ARID3A, ARID4A, ARL11, ARMH1, ARPC2, ARPC3, ARPC5, ARRB2, ARSB, ARSD, ASCC1, ASCL2, ASF1A, ASGR2, ATAD1, ATG14, ATG16L2, ATM, ATN1, ATOSB, ATP10D, ATP6V0B, ATP6V0D1, ATP6V1A, ATP6V1B2, ATP8B2, ATP8B4, ATXN7L1, AXIN2, B2M, B3GAT1, B3GNT8, B4GALT4, B4GALT5, BACE1, BASP1, BBS2, BCAS4, BCAT1, BCL11B, BCL2A1, BCL2L1, BCL2L11, BCL6, BCL9, BEST1, BEX2, BICDL1, BPI, BRK1, BST1, BTK, C19orf38, C3AR1, C5AR1, C5AR2, CALHM6, CAMK4, CAMP, CAP1, CAPRIN2, CAPS, CAPZA2, CARD16, CARD6, CARMIL2, CASK, CASP4, CASP7, CBFA2T2, CBR3, CBX7, CCDC117, CCDC66, CCL4, CCM2, CCND2, CCND3, CCNL2, CCPG1, CCR1, CCR8, CCT5, CD163, CD1D, CD200R1, CD24, CD28, CD300LF, CD302, CD33, CD38, CD5, CD53, CD55, CD6, CD74, CD82, CD93, CD96, CDA, CDC14B, CDK10, CDK2AP1, CDKN1B, CDR2, CEACAM4, CEACAM8, CEBPA, CEBPB, CEBPD, CELF2, CEP57, CEP68, CFAP36, CFLAR, CFP, CHD3, CHD6, CHMP7, CHP1, CHST12, CIITA, CKAP4, CLDND1, CLEC12A, CLEC2D, CLEC4D, CLEC4E, CLIC3, CMTM6, CNOT12, CNST, CNTNAP1, COG1, CORO1C, CPD, CPPED1, CR1, CREB5, CREBL2, CREBZF, CREG1, CRIP2, CRISPLD2, CROCC, CRYBG3, CSF2RA, CSF2RB, CSF3R, CSGALNACT2, CST3, CSTA, CTBP1, CTBS, CTSA, CTSB, CTSD, CUBN, CXCR1, CXCR2, CXCR3, CYLD, CYP1B1, CYP4F3, CYRIA, CYRIB, CYSTM1, CYTIP, DAPK1, DBI, DBP, DCAF1, DDIT4, DDX39A, DDX49, DDX51, DDX56, DEFA1, DENND11, DENND3, DGAT2, DGKA, DHRS3, DIMT1, DLST, DNAJB11, DNAJB6, DNAJC3, DNMT3A, DOCK5, DOCK9, DOK3, DRAM1, DSC2, DUSP1, DUSP16, DUSP6, DYRK2, DYSF, EDARADD, EDEM1, EEF2K, EEIG1, EEPD1, EGLN3, EGR1, EHD4, EIF4G3, ELOVL1, ELOVL6, ELP1, EMB, ENO2, ENPP5, ENTPD1, EPB41, EPHA4, EPHB6, EPHX1, ERGIC1, ERLIN1, ESYT1, ESYT2, ETS2, EXTL3, EZR, FAM107B, FAM117A, FAM193A, FAM222B, FAN1, FAR1, FAR2, FBN2, FBXL16, FBXL3, FBXO25, FBXO6, FBXW5, FCAR, FCER1G, FCGR1A, FCGR2A, FCGR2B, FCGR2C, FCGR3A, FCMR, FES, FFAR2, FGD2, FGD4, FGFRL1, FGR, FKBP1A, FKBP5, FKBP8, FLT3, FLT3LG, FLVCR2, FMNL3, FOS, FOSB, FOXO1, FPGS, FPR1, FPR2, FRAT1, FRAT2, FXYD5, FXYD6, FXYD7, FZR1, G6PD, GABARAP, GALC, GALNT6, GALT, GAPDH, GAPT, GARRE1, GAS7, GATA3, GBP1, GCA, GDE1, GFI1, GFOD1, GGA2, GGT7, GK, GLA, GLIPR2, GLRX, GLT1D1, GLUL, GM2A, GMIP, GNB4, GNB5, GNG10, GNG2, GOLGA7B, GOLIM4, GP1BA, GPATCH8, GPR15, GPR174, GRAMD4, GRAP, GSAP, GSK3A, GSR, GSTK1, GSTP1, GTF2IRD2B, GUSB, GZMB, GZMH, H1-0, H2AZ2, H3-3A, HABP4, HAL, HAPLN3, HCAR3, HCLS1, HDAC7, HERPUD1, HID1, HINT1, HIVEP2, HK2, HK3, HLA-DRB3, HMGB2, HRH2, HSPA6, HTT, ICAM1, ICAM2, ICOSLG, ID2, IDH1, IFI44L, IFNGR1, IFNGR2, IGF2R, IGSF6, IGSF9B, IKZF1, IL10RA, IL11RA, IL12RB1, IL13RA1, IL16, IL18, IL1R1, IL1R2, IL23A, IL32, IL9R, INKA2, INPP4B, INPP5D, INSR, IQGAP1, IRAG1, IRAK1, IRAK3, IRF2BP2, IRF2BPL, IRF8, IRS2, ISCU, ISG20, IST1, ITGA4, ITGAM, ITGAX, ITGB3, ITIH4, ITPKB, ITPRIP, JADE1, JAK2, JCHAIN, JDP2, JMJD7-PLA2G4B, KATNAL1, KCNA3, KCNE1, KCNE3, KCNN4, KCTD12, KCTD7, KDM1B, KDM2A, KDM3A, KDSR, KIAA0513, KIF13A, KIF13B, KIF22, KIF2A, KLF12, KLF4, KLF9, KLHL22, KLHL28, KLHL8, KLRD1, KMT2A, LAMP2, LARGE2, LAT, LAT2, LCN2, LCP1, LDB1, LDLRAD3, LEPROTL1, LFNG, LGALS3, LGALS9, LHFPL2, LIG1, LILRA1, LILRA2, LILRA5, LILRB3, LIMD2, LIN7A, LMLN, LMNA, LPCAT1, LPCAT2, LPGAT1, LRATD2, LRG1, LRRC4, LRRK2, LSR, LTA4H, LTB, LTBP3, LTBR, LTF, LUC7L3, LY9, LYN, LYPLA1, LYRM7, MACIR, MACO1, MACROH2A1, MAML2, MAML3, MAP3K14, MAP3K20, MAP4K2, MAPK1, MAPK14, MARK2, MARK4, MARVELD1, MAST4, MBOAT2, MCEMP1, MEF2C, MEGF9, METTL16, METTL9, MFSD12, MGAM, MLKL, MMP25, MMP8, MMP9, MNDA, MORF4L2, MPO, MPP1, MPZL1, MPZL3, MRC2, MRFAP1, MRNIP, MRTFA, MS4A6A, MSI2, MSN, MSRB1, MTERF4, MTHFD2, MX1, MXD1, MYL6, MYO1G, N4BP1, NAA40, NADK, NAMPT, NBPF15, NBPF9, NCF1, NCF2, NCF4, NCOR2, NDST1, NEFL, NEIL2, NELL2, NETO2, NFAM1, NFE2, NFIL3, NFKBIA, NIPAL3, NIPSNAP1, NLE1, NLGN2, NLRC4, NLRP1, NLRP12, NMT2, NOL9, NOSIP, NOTCH1, NPAT, NPL, NR1D1, NR3C2, NSMF, NT5E, NTNG2, NUCKS1, NUDT16, NUSAP1, OAZ2, OGFRL1, OSBPL5, OSBPL7, OSTF1, OVGP1, OXA1L, P2RX1, P2RX5, P2RY13, P4HTM, PABPC4, PACS1, PADI2, PADI4, PAG1, PAIP2B, PAK1, PALM2AKAP2, PASK, PATJ, PBXIP1, PCED1B, PCM1, PCNX2, PCTP, PDCD2, PDE7A, PDE8A, PDGFB, PEAK3, PEBP1, PELI1, PFKFB2, PFKFB4, PGAM1, PGAP1, PGD, PHC2, PHC3, PHF19, PHF3, PHF6, PHLDA1, PHOSPHO1, PI16, PIGL, PIH1D1, PIK3AP1, PIK3C2B, PIK3CD, PIK3R5, PILRA, PIP4P1, PISD, PITPNC1, PLAUR, PLBD1, PLCD1, PLCG2, PLEKHB1, PLEKHO2, PLK3, PLOD1, PLSCR1, PLXDC2, PLXNA1, PLXNA3, PLXNC1, PNMA1, POMP, POU2F2, POU6F1, PPARD, PPIG, PPP1CC, PPP1R2, PPP1R3E, PRAM1, PRDM1, PREP, PREPL, PREX1, PRF1, PRKCD, PRPF6, PRRG4, PSEN1, PSIP1, PSMA4, PSMA6, PSMD2, PSTPIP2, PTAFR, PTEN, PTGDR2, PTGDS, PTGER4, PTGS1, PTK2B, PTMA, PTPN12, PTPN18, PTPRE, PTPRJ, PUS7L, PXN, PYGL, QPCT, QSOX1, RAB13, RAB31, RAB32, RAB3D, RAB44, RAB7A, RALB, RAP1GDS1, RARA, RASA4, RASGRP4, RASSF2, RASSF5, RBL2, RBM43, RBP7, RCAN3, RCHY1, RCN1, REPS2, RGCC, RGL4, RGS18, RGS19, RHBDF2, RHOA, RHOF, RILPL2, RIOK3, RIOX2, RLIM, RMND5B, RNASE2, RNASE6, RNF126, RNF144B, RNF175, RNF214, RNF43, RPL10, RPL12, RPL13, RPL22, RPL38, RPLP0, RPRD2, RPS27, RSF1, RTF2, RTN3, RUNX3, RXRA, S100A11, S100A12, S100A8, S100A9, S100P, S1PR1, S1PR3, SAP30, SARM1, SAT1, SCAI, SCD, SCIMP, SCPEP1, SEC14L1, SELENOM, SELP, SEMA4A, SEMA4B, SEMA4C, SEMA5A, SERPINA1, SERPINB1, SETBP1, SFI1, SFT2D1, SGMS2, SGSH, SGSM2, SGTB, SH3BGRL, SH3BP2, SH3GLB1, SH3KBP1, SH3TC1, SIGLEC10, SIGLEC14, SIRPA, SIRPB1, SIRPB2, SKAP2, SKP1, SLA, SLAMF1, SLAMF6, SLC11A1, SLC18B1, SLC19A1, SLC1A5, SLC22A15, SLC22A4, SLC25A37, SLC25A5, SLC2A8, SLC31A1, SLC31A2, SLC35F6, SLC35H1, SLC36A1, SLC39A13, SLC43A2, SLC4A5, SLC4A8, SLC5A3, SLC7A7, SLC8A1, SLF2, SMAP2, SMPD3, SMYD5, SNRPN, SNX1, SNX11, SNX3, SOCS1, SOD1, SOD2, SORBS3, SORT1, SPARC, SPI1, SPIDR, SPOCK2, SPON2, SPRYD3, SPTAN1, SPTBN1, SPTLC2, SQSTM1, SRGAP2, SRGN, SRSF8, SSBP2, SSH2, ST3GAL1, ST6GALNAC3, STAMBP, STAT3, STAT5B, STEAP4, STS, STX11, STX1A, STX3, STXBP1, SUN1, SUPT4H1, SUPT5H, SUSD1, SUSD3, SUSD4, SUSD6, SV2A, SVIP, SYNE1, SYNE3, SYNJ2BP, SYTL3, TAB2, TALDO1, TAP1, TARS2, TBC1D1, TBC1D17, TBC1D8, TBL1XR1, TBXAS1, TC2N, TCF7, TCP11L2, TDP1, TESC, TESPA1, TFEB, TFEC, TFG, THAP7, THBS1, THRA, TIAM1, TIMP2, TIPE1, TJP3, TKT, TLN1, TLR1, TLR2, TLR4, TLR6, TLR8, TM2D3, TM6SF1, TM7SF3, TM9SF2, TMED4, TMEM116, TMEM123, TMEM134, TMEM14C, TMEM165, TMEM200A, TMEM245, TMEM63A, TMEM63C, TMEM65, TMT1A, TNFAIP8, TNFRSF10B, TNFRSF10C, TNFRSF11A, TNFRSF1B, TNFRSF25, TNPO2, TNRC6A, TNS3, TOMM70, TOR1A, TOR4A, TP53BP1, TPCN1, TPM2, TPP2, TPPP, TPRG1L, TPST1, TRADD, TRAF1, TRAF5, TREM1, TRIB1, TRIM25, TRIM47, TRIM73, TRMT1, TSC22D3, TSHZ3, TSPAN14, TSPAN18, TSPAN5, TSPYL2, TSPYL4, TTC12, TTC3, TTC38, TTC39C, TTC9, TTYH2, TUBA4A, TUBGCP6, TXN, TXNDC5, TXNIP, TYROBP, U2AF1L4, UBE2A, UBE2L6, UBQLN2, UBTF, UFL1, UPP1, USB1, USP46, UST, UXS1, VAMP2, VASP, VAV3, VMA21, VMP1, VNN1, VNN2, VPS26A, VPS35, VPS54, VSIG1, VSIR, WARS1, WAS, WBP1, WDFY3, WDFY4, WDR35, WDR41, WDR6, WDR75, WDSUB1, WHAMM, WHRN, WNT10A, WNT7A, WWP1, XPC, XPO4, YPEL1, ZBED4, ZBTB18, ZBTB24, ZBTB25, ZBTB4, ZC3H12D, ZC3H6, ZDHHC11B, ZDHHC7, ZFP36, ZFPM1, ZKSCAN8, ZMAT1, ZNF101, ZNF134, ZNF14, ZNF184, ZNF274, ZNF331, ZNF33B, ZNF347, ZNF395, ZNF467, ZNF551, ZNF559, ZNF607, ZNF736, ZNF770, ZNF827, ZNF862, ZSCAN18, ZSWIM5, ZXDB
Column: 12920_2018_376_MOESM8_ESM.xlsx-GCA_T4_vs_Control_1-geneID
Caption: during the acute phase of disease and then normalising as disease quiesces. From the CD**8**  Table S5. Differential expression results CD8. (XLSX 1097 kb)

Genes (328): ABCD2, ABHD5, ACACA, ACE, ACP3, ACVR2B, ADAM9, ADGRE5, AGTRAP, AIF1, AKIRIN2, ALDH2, ALDH3B1, ALOX5, ANKH, ANKRD17, ANKRD28, AP5B1, APBA2, APLP2, ARAP1, ARL11, ARSD, ASCC1, ATP6V0B, ATP6V0D1, ATP6V1B2, AXIN2, BCAT1, BCL2L1, BEX2, BLVRB, BRI3, BST1, C19orf38, CBFA2T2, CCR1, CD163, CD1D, CD300C, CD300LB, CD300LF, CD302, CD33, CD53, CD68, CD74, CD93, CD96, CDA, CDK2AP1, CDR2, CEACAM4, CEBPA, CEBPD, CEP68, CFAP36, CFLAR, CFP, CHD6, CLDND1, CLEC4D, CLEC4E, CLIC1, COG4, CORO1C, CPD, CPPED1, CREBL2, CRY2, CSF2RA, CSF3R, CST3, CTSH, CTSZ, CYLD, CYP1B1, CYP27A1, CYP4F3, DDIT4, DENND3, DGAT2, DNAJB6, DOK3, DUSP6, EDARADD, EPB41, ETS2, EXTL3, EZR, FAM107B, FBXL16, FBXO6, FCER1G, FCGR2B, FCGR2C, FCGR3A, FES, FGD2, FGFRL1, FGR, FLT3, FLT3LG, FLVCR2, FPR1, FPR2, FRAT2, FTL, FXYD6, GALNT6, GALT, GAPT, GATA3, GCA, GFOD1, GGA2, GLA, GLMP, GLT1D1, GLUL, GM2A, GOLGA7B, GSR, GSTK1, GSTO1, GTF2IRD2B, GUSB, HAL, HLA-DRB3, HSPA6, ICAM1, ID2, IGSF6, IL1RN, IRAG1, IRAK3, IRF8, ITGA4, ITGAE, ITGAM, ITGAX, ITGB3, JDP2, KATNAL1, KCNE3, KCTD10, KDM3A, KIAA0513, KIF13A, KIF13B, KIF22, KLRD1, LAT2, LGALS3, LHFPL2, LILRA3, LILRA5, LILRB3, LIN7A, LPCAT1, LRATD2, LRP1, LRRC37B, LRRC4, LRRK2, LTB, LTBR, LY86, LYN, MAP2K3, MARVELD1, MCEMP1, MPP1, MS4A6A, MSRB1, MYO1G, NADK, NAIP, NBL1, NBPF12, NCBP2, NCF1, NDST1, NELL2, NFE2, NFIL3, NIPAL3, NLRC4, NLRP12, NOP58, NRGN, NT5E, OAZ2, OGFRL1, OSBPL5, P2RX1, P2RY13, PADI2, PADI4, PAG1, PASK, PCNX2, PEA15, PEBP1, PF4, PFKFB4, PGD, PHC2, PHF3, PHOSPHO1, PI4KB, PIK3AP1, PLAUR, PLCG2, PLEKHO2, PLXNB2, PRDM1, PRKCD, PSAP, PTAFR, PTGS1, PTPN18, PTPRE, PXN, PYGL, QPCT, RAB32, RAB3D, RAB44, RAP1GDS1, RBM43, RBP7, RGCC, RGPD6, RGS18, RNASE2, RNF135, RNF144B, ROGDI, RXRA, S100A12, S100A8, S1PR3, SAP30, SARM1, SCPEP1, SEC11A, SEMA4A, SEMA4B, SERPINB1, SGK1, SH3BGRL, SH3BP2, SIGLEC14, SIGLEC9, SIRPB1, SIRPB2, SKP1, SLC11A1, SLC15A3, SLC18B1, SLC1A5, SLC22A15, SLC2A9, SLC31A2, SLC7A6, SLC7A7, SMAP2, SMYD5, SPARC, SPIDR, SPON2, SRGAP2, SRGN, STAB1, STS, STX11, STXBP1, SULT1A1, SUPT4H1, TALDO1, TCF7, TCP11L2, TESPA1, TFEB, TIMP2, TKT, TLR4, TM2D3, TM6SF1, TMT1A, TNFAIP2, TNFRSF1B, TNFSF13, TNS3, TOR1A, TOR4A, TP53BP1, TPP2, TREM1, TRIB1, TRPM2, TSHZ3, TSPAN5, TTC39C, TYROBP, UFL1, USP18, VSIR, WDFY3, WDFY4, WNT10A, WNT7A, XPC, ZBED4, ZBTB18, ZBTB24, ZBTB25, ZDHHC11B, ZDHHC7, ZFYVE9, ZMAT1, ZNF134, ZNF14, ZNF217, ZNF395, ZNF467, ZNF551
Column: 12920_2018_376_MOESM8_ESM.xlsx-GCA_T5_vs_Control_1-geneID
Caption: during the acute phase of disease and then normalising as disease quiesces. From the CD**8**  Table S5. Differential expression results CD8. (XLSX 1097 kb)

Genes (166): ABCD2, ACE, ACSL1, ACVR1, AGTRAP, ARG1, ARHGAP15, ARHGEF3, ASNS, ATP8B4, AXIN2, B4GALT4, BASP1, BCAT1, BPI, C3AR1, CAMP, CCM2, CCND2, CD163, CD200R1, CD24, CD63, CDA, CDC42SE2, CDKN1B, CEACAM4, CEACAM8, CEBPD, CFLAR, CLEC4E, CLIC3, CNBP, CREBL2, CSF2RA, CSF3R, CSTA, CYLD, CYP4F3, DAPK2, DEFA3, DGAT2, DYSF, EDARADD, ERGIC1, FBXL3, FCGR2A, FCGR2C, FCGR3A, FGR, FKBP5, FLT3, FLT3LG, FOS, FPR1, FPR2, FUCA2, FXR1, GALC, GALT, GAS7, GATA3, GCA, GFOD1, GLT1D1, GLUL, GPATCH8, GPCPD1, GRAP2, GSAP, HBB, IL13RA1, IL1R2, INPP4B, IRAG1, IRAK3, IRF1, IRF2BPL, ITGAM, KATNAL1, KIAA0513, KIF13A, KIF13B, KLF9, KLRD1, LCN2, LDLRAD3, LHFPL2, LIN7A, LRATD2, LTB, LTF, MAP3K20, MAPK1, MAPKAPK2, MARVELD1, MCEMP1, MEX3C, MFSD1, MPO, MYLIP, MYO18A, NCOR2, NEFL, NFIL3, NFKBIA, NIPAL3, NTNG2, OAS3, OGFRL1, OSBPL5, P2RY10, PADI2, PAG1, PARP8, PASK, PDLIM2, PGD, PHC2, PLBD1, PLCG2, PLOD1, POLR3B, PRDM1, PTPN18, RAB31, RBP7, RNASE2, S100A12, S100A8, S100P, S1PR1, SAP18, SAP30, SCRIB, SIGLEC14, SLAMF1, SLC11A1, SLC1A5, SLC22A15, SLC39A11, SMAP2, SPIDR, SPON2, STING1, STK4, SYNE3, TAGAP, TASOR2, TCIRG1, TFEB, THRAP3, TLE1, TM6SF1, TMT1A, TOMM70, TRIB1, TSC22D3, TSHZ3, TTC39C, TUBA4A, YPEL1, ZBED4, ZC3H12D, ZFP36, ZNF14
Column: 12920_2018_376_MOESM8_ESM.xlsx-GCA_T1_vs_Control_2-geneID
Caption: during the acute phase of disease and then normalising as disease quiesces. From the CD**8**  Table S5. Differential expression results CD8. (XLSX 1097 kb)

Genes (413): ABCD2, ABHD2, ABHD5, ABI2, ACE, ACOT7, ACSL1, ACVR1, AGPAT4, AGTRAP, AIM2, AIRE, AKIRIN2, ALOX5, ANKH, ANKRD13D, ANKRD17, APBA2, ARG1, ARHGAP15, ARHGAP5, ARHGDIB, ARL2BP, ARRB2, ASF1B, ASPM, ATP6V1G1, AXIN2, BASP1, BBS1, BCAT1, BIRC5, BPI, BRCA1, BUB1, C19orf12, C3AR1, CALR, CAMK2G, CAMP, CBFA2T2, CBX7, CCNA2, CCNB1, CCNB2, CCND3, CD163, CD200R1, CD24, CD53, CD82, CDA, CDC20, CDC6, CDCA5, CDK1, CDKN1B, CDR2, CDT1, CEACAM1, CEACAM4, CEACAM8, CEBPB, CEBPD, CENPF, CEP55, CEP68, CFLAR, CHAF1A, CHD3, CHD6, CIP2A, CKAP2L, CLEC4E, CLIC3, CLSPN, CMIP, CPD, CRAMP1, CREBL2, CRELD2, CRISPLD2, CRYBG3, CSF2RA, CYLD, CYP4F3, DCP1A, DDIT4, DEFA1, DEFA3, DEPDC1B, DHFR, DOK3, DTL, DYRK2, DYSF, E2F1, EDA, EDEM1, EGLN3, EIF2AK1, ELOA, ENO2, ERGIC1, EXTL3, FABP5, FAM117A, FANCA, FAR2, FBXL3, FBXO6, FCGR3A, FEN1, FGR, FKBP5, FLT3, FLT3LG, FPR1, FPR2, FYN, G6PD, GABARAPL1, GALC, GALT, GAPDH, GAS7, GATA3, GCA, GFOD1, GIMAP4, GINS2, GLT1D1, GLUL, GMNN, GPATCH8, GPR174, GRAP, GRAP2, GSAP, GSR, GSTK1, GSTP1, GTSE1, GZMB, H2AX, HABP4, HAL, HID1, HMGB1, HMGB2, HMGN2, HNRNPDL, HSPB1, ID2, IFITM2, IL11RA, IL13RA1, IL16, IL1R2, IL23A, IL32, INPP4B, INSR, IQGAP2, IRAG1, IRAK3, IRF2BPL, ISCU, ISG20, ITGAM, ITPKB, JDP2, KATNAL1, KCNA3, KDM2A, KDSR, KIAA0513, KIF11, KIF13A, KIF13B, KIF18B, KIF22, KIF4A, KIFC1, KLF12, KLF9, KLHL9, KLRD1, KNL1, LAMTOR4, LCN2, LCNL1, LDLRAD3, LEPROTL1, LHFPL2, LILRB1, LILRB2, LIMD2, LIN7A, LMNB1, LPCAT1, LPCAT2, LRATD2, LRRC4, LTB, LTF, LYRM7, MACROH2A1, MAN1C1, MAP3K14, MAPK1, MARVELD1, MAST4, MCEMP1, MCF2L, MCM10, MCM2, MCM4, METRNL, MFHAS1, MFSD1, MKI67, MMP8, MPO, MSRB1, MTERF2, MTHFD1, MTM1, MYBL2, MYO1G, NCAPG, NCAPH, NCDN, NCOR2, NDC80, NDST1, NEFL, NETO2, NFIL3, NFKBIA, NFX1, NIPAL3, NLRC4, NME1, NSD3, NTNG2, NUSAP1, OSBPL5, P2RX5, P2RY10, PADI2, PADI4, PAG1, PANX1, PAQR4, PASK, PATJ, PBXIP1, PCED1B, PCNA, PCNX2, PDE4DIP, PEBP1, PFKFB2, PGD, PHC2, PIK3CA, PIK3CD, PIP4K2A, PKIA, PLBD1, PLCG2, PLEKHG3, PLK1, PLK4, PLOD1, PLXNA1, PLXNA3, PNMA1, POLQ, POU6F1, PPAN, PPARD, PPP1R2, PRDM1, PRF1, PRR11, PSIP1, PTGDS, PTPN18, PXN, PYGL, RAB31, RAB3GAP1, RAB44, RAP1GDS1, RARG, RBBP8, RCAN3, RELL2, RGCC, RHOF, RNASE2, RNF146, RPE, RRM2, RUNX1, RUNX3, S100A12, S100A8, S100P, S1PR1, SAP18, SAP30, SCD, SGSH, SGTB, SH3BP2, SH3PXD2A, SHCBP1, SHFL, SIGLEC14, SIGLEC7, SKP1, SLA, SLAMF6, SLC11A1, SLC1A4, SLC1A5, SLC22A15, SLC25A5, SLC2A5, SLC31A2, SLC39A11, SLC7A5, SLC7A7, SMAP2, SMIM7, SNRPN, SNTB2, SOCS1, SOD2, SORT1, SPIDR, SPON2, SQSTM1, SRGAP2, SRGN, SRSF8, SSH2, STAT5B, STING1, STMN1, STXBP1, SUSD1, SVIP, SYNE3, SYPL1, SYTL3, TAB2, TAGAP, TCF7, TFEB, TIMELESS, TIMM10B, TK1, TM6SF1, TMED4, TMEM245, TMEM65, TMSB4X, TMT1A, TNFAIP8, TNFRSF25, TOP2A, TPST1, TPX2, TRAF1, TRIB1, TRMO, TSC22D3, TSHZ3, TSPAN18, TSPAN5, TTC3, TTC39C, TUBA1B, TUBA1C, TUBA4A, TYMS, UBE2E3, UHRF1, USF1, VPS26A, WNT10A, WNT7A, WWP1, YPEL1, YWHAE, YY1, ZBED4, ZBTB24, ZBTB25, ZC3H12D, ZC3H7A, ZCCHC7, ZDHHC11B, ZFP36, ZNF101, ZNF14, ZNF24, ZNF764, ZSCAN25
Column: 12920_2018_376_MOESM8_ESM.xlsx-GCA_T2_vs_Control_2-geneID
Caption: during the acute phase of disease and then normalising as disease quiesces. From the CD**8**  Table S5. Differential expression results CD8. (XLSX 1097 kb)

Genes (1708): ABCA1, ABCD2, ABHD2, ABHD5, ABI2, ABI3, ABLIM1, ABRAXAS1, ACAA2, ACADSB, ACBD4, ACE, ACOT7, ACP2, ACP3, ACSL1, ACSL4, ACSL6, ACTB, ACTN4, ACTR3, ACVR1, ACVR1C, ACVR2A, ACVR2B, ADA, ADAM23, ADAM9, ADAP2, ADD3, ADGRE2, ADGRE5, ADIPOR2, ADPRM, AGFG1, AGPAT4, AGPS, AGTRAP, AIF1, AIM2, AIRE, AK2, AKAP11, AKAP13, AKIRIN2, AKT3, AKTIP, ALDH2, ALDH3B1, ALDH5A1, ALOX5, ALOX5AP, ALS2CL, AMIGO1, AMIGO2, AMY2B, ANK1, ANK3, ANKH, ANKRD12, ANKRD22, ANKRD36, ANP32A, ANPEP, ANXA5, AOAH, AP1B1, AP2A1, AP3M2, AP4S1, AP5B1, AP5M1, APBA2, APOBEC3A, APOBEC3G, APOBEC3H, APPBP2, AQP9, ARF3, ARFGEF2, ARG1, ARHGAP15, ARHGAP18, ARHGAP19, ARHGAP25, ARHGAP26, ARHGAP5, ARHGAP9, ARHGDIB, ARHGEF40, ARID4A, ARL10, ARL11, ARL14EP, ARL2BP, ARMCX3, ARMH1, ARPC1B, ARPC2, ARPC3, ARPC4, ARPC5, ARRB2, ARSD, ASCC1, ASF1A, ASF1B, ASGR2, ASH1L, ASPH, ASPM, ATAD1, ATG16L2, ATM, ATN1, ATP10D, ATP5F1B, ATP5F1C, ATP5MC3, ATP6V0B, ATP6V0D1, ATP6V1A, ATP6V1B2, ATP6V1D, ATP6V1G1, ATP8B2, ATP8B4, AXIN2, AZI2, AZIN2, B4GALT4, B4GALT5, BACE1, BACH2, BAG6, BANF1, BASP1, BBS2, BBX, BCAS4, BCAT1, BCKDK, BCL11B, BCL2, BCL2A1, BCL6, BCL9, BEST1, BEX2, BEX3, BEX4, BIRC3, BIRC5, BLCAP, BNIP3, BPI, BRCA1, BRI3, BRK1, BSDC1, BST1, BTK, BUB1, BUD31, C11orf58, C19orf12, C19orf38, C1orf21, C3AR1, C5AR1, C5AR2, CALHM6, CALR, CAMK1D, CAMK4, CAMKK2, CAMP, CAP1, CAPN7, CAPRIN2, CARD16, CARD6, CARMIL1, CARS1, CASK, CASP4, CASP7, CASP8AP2, CBFA2T2, CBR3, CBX7, CCDC127, CCDC6, CCL3, CCL4, CCM2, CCNA2, CCNB1, CCNB2, CCND2, CCND3, CCNL2, CCR1, CCR4, CCR7, CCR8, CCZ1, CD163, CD1D, CD200R1, CD24, CD244, CD27, CD28, CD2AP, CD302, CD38, CD3G, CD44, CD48, CD5, CD52, CD53, CD55, CD63, CD74, CD84, CD93, CD96, CDA, CDC123, CDC14A, CDC20, CDC42SE2, CDC6, CDCA5, CDCA7L, CDCA8, CDIPT, CDK1, CDK5, CDKN1B, CDR2, CDT1, CEACAM1, CEACAM4, CEACAM8, CEBPB, CEBPD, CELF2, CEMIP2, CENPE, CENPF, CENPU, CEP135, CEP55, CEP68, CEP78, CEP85L, CFAP36, CFAP44, CFAP97, CFL1, CFLAR, CHAF1A, CHAF1B, CHD3, CHD6, CHMP7, CHP1, CHST11, CHST15, CHSY1, CHURC1, CIDEB, CIITA, CIT, CKAP2L, CKAP4, CKS2, CLDND1, CLEC2D, CLEC4D, CLEC4E, CLEC7A, CLIC1, CLOCK, CLSPN, CMPK1, CNBP, CNDP2, CNOT4, CNOT7, CNPY4, CNST, CNTNAP1, CNTRL, COMMD1, COMMD6, COQ10A, CORO1C, COX20, COX8A, CPD, CPEB4, CPPED1, CR1, CRBN, CREB5, CREBL2, CREG1, CRISPLD2, CRLF3, CRTC3, CRYBG3, CRYZL1, CSDE1, CSF2RA, CSF2RB, CSF3R, CSGALNACT2, CSRP1, CSTA, CTBP2, CTBS, CTDSP2, CTSD, CTSS, CUBN, CWC25, CXCL16, CXCL8, CXCR1, CXCR2, CYB5R4, CYC1, CYLD, CYP1B1, CYP4F3, CYRIA, CYRIB, CYSLTR2, CYSTM1, CYTH1, CYTIP, DAAM1, DAPK2, DBI, DBNL, DCK, DCP1A, DDHD2, DDIT4, DDOST, DDX17, DDX18, DDX24, DDX39A, DDX3X, DDX6, DECR1, DEFA1, DEFA3, DENND11, DENND3, DENND4A, DEPDC1B, DGAT2, DGKA, DGKE, DHFR, DIMT1, DLST, DMAC2, DMTN, DNAJB11, DNAJB6, DNAJC25-GNG10, DNHD1, DNMT3A, DOCK5, DOCK9, DOK3, DPP3, DPP4, DPY19L4, DRAM1, DSC2, DTL, DUSP1, DUSP16, DUSP6, DYNLT3, DYRK2, DYSF, E2F1, E2F2, EBP, EDA, EDARADD, EDEM1, EEF1A1, EEF2K, EEIG1, EFHC2, EGLN3, EGR1, EGR3, EHD4, EIF2AK1, EIF2AK2, EIF4A1, EIF4A2, EIF4G3, EIF5, EIF5A, ELAPOR1, ELK4, ELOA, ELOVL6, ELP1, ELP2, EMB, EMC10, EMILIN2, EML4, EMP3, ENC1, ENO2, ENTPD4, EPB41, EPB41L2, EPC1, EPC2, EPHA4, EPHB6, EPHX1, EPHX2, EPM2AIP1, ERCC1, ERCC6, ERGIC1, ERLIN1, ERMP1, ERO1A, ESYT1, ESYT2, ETS2, EVL, EXOC2, EXOSC8, EXPH5, EXTL3, EZH1, F2R, FAAH2, FABP5, FAM107B, FAM117A, FAM117B, FAM162A, FAM171A1, FAM53C, FAN1, FANCA, FANCI, FAR1, FAR2, FBLN5, FBXL16, FBXL3, FBXL4, FBXO25, FBXO48, FBXO6, FCAR, FCER1A, FCER1G, FCGR1A, FCGR2A, FCGR2B, FCGR2C, FCGR3A, FCGR3B, FCMR, FDPS, FEN1, FES, FFAR2, FGD2, FGD4, FGFR1OP2, FGFRL1, FGR, FIG4, FIGNL1, FITM2, FKBP11, FKBP15, FKBP5, FKBP8, FLI1, FLT3, FLT3LG, FLVCR2, FMNL3, FNBP4, FNTA, FOS, FOSB, FOXO1, FOXP1, FPR1, FPR2, FRAT1, FRAT2, FRMD3, FUCA2, FUS, FUT4, FXYD5, FXYD7, FYB1, FYN, G0S2, G6PD, GABARAP, GABBR1, GABPB2, GADD45A, GAL3ST4, GALC, GALNT6, GALT, GAPDH, GARRE1, GAS7, GASK1B, GATA3, GBA1, GBA2, GBP1, GBP5, GCA, GCC2, GCH1, GCNT4, GDF11, GFI1, GFOD1, GGA2, GGH, GIMAP4, GIMAP5, GIMAP7, GIMAP8, GINS1, GINS2, GK, GLIPR2, GLT1D1, GLUL, GM2A, GMIP, GMNN, GNAS, GNB4, GNG10, GNG2, GNG5, GNGT2, GNS, GOLGA8B, GOLIM4, GORAB, GPATCH8, GPC2, GPI, GPR15, GPR155, GPR174, GPR183, GPR65, GRAP2, GRINA, GRK3, GRN, GSAP, GSK3B, GSPT1, GSR, GSTK1, GSTP1, GTF2A1, GTF2IRD2B, GTSE1, GUSB, GYG1, GZMB, GZMH, H1-0, H2AX, H2AZ2, H2BC21, H3-3A, HABP4, HAL, HAPLN3, HAX1, HBP1, HCAR3, HCLS1, HEATR5B, HELB, HEMK1, HERC6, HERPUD1, HINT1, HIVEP2, HK1, HK3, HMGB1, HMGB2, HMGB3, HMGN2, HNRNPDL, HNRNPH1, HNRNPL, HOOK1, HOPX, HPS4, HRH2, HSPA5, HSPA6, HSPA9, HTT, ICAM1, ICAM2, ICOS, ICOSLG, ID2, IDH1, IDH2, IFI16, IFIT2, IFIT3, IFITM3, IFNGR1, IFNGR2, IGF2R, IGFBP3, IGSF6, IKZF1, IL10RA, IL10RB, IL11RA, IL12RB1, IL13RA1, IL16, IL18, IL18R1, IL18RAP, IL1R1, IL1R2, IL23A, IL24, IL7R, ILF2, ILK, IMPA2, ING4, ING5, INKA2, INPP4B, INSR, INTS6L, IQGAP1, IQGAP2, IRAG1, IRAK1, IRAK3, IRF2BP2, IRF2BPL, IRF5, IRF8, IRS2, ISCU, ISG20, ISM1, ITGAM, ITGAX, ITM2C, ITPK1, ITPKB, ITPRIP, JAK2, JDP2, JMJD6, JPT1, KALRN, KAT6B, KATNAL1, KCNA3, KCNE1, KCNE3, KCTD7, KDM1B, KDM2A, KDM3A, KDM5B, KDSR, KIAA0513, KIF11, KIF13A, KIF13B, KIF18B, KIF22, KIF2A, KIF3A, KIF4A, KIFC1, KLF12, KLF9, KLHL2, KLHL24, KLHL32, KLHL36, KLHL6, KLHL9, KLRD1, KMT2A, KNL1, KPNA2, KYNU, LAMP2, LAP3, LARP7, LASP1, LAT, LAT2, LCN2, LCNL1, LCP1, LDHA, LDHB, LDLRAD3, LEF1, LEPROTL1, LGALS9, LHFPL2, LILRA1, LILRA2, LILRA3, LILRA5, LILRA6, LILRB2, LIMK1, LIN7A, LINS1, LMNB1, LONP2, LPCAT1, LPCAT2, LRATD2, LRG1, LRIG1, LRIG2, LRPPRC, LRRC25, LRRC4, LRRC59, LRRC8A, LRRC8D, LRRFIP1, LRRK2, LRRN3, LTA4H, LTB, LTBP3, LTBR, LTF, LUC7L, LY9, LYN, LYRM7, LYSMD4, LZTS3, MACIR, MACO1, MACROH2A1, MAFB, MAFG, MAGI3, MAML2, MAML3, MAN1C1, MAP2K1, MAP2K3, MAP3K1, MAP3K12, MAP3K20, MAP4K2, MAP4K3, MAP4K5, MAPK1, MAPK14, MAPKAPK2, MAPKAPK5, MARVELD1, MAST4, MB21D2, MBNL1, MBOAT2, MCEMP1, MCL1, MCM10, MCM2, MCM3, MCM4, MCM5, MCM7, MCTP2, MCUB, MDFIC, ME2, MEFV, MEGF9, MEOX1, METTL16, METTL17, MEX3C, MFHAS1, MFSD1, MGAM, MGAT4A, MICU3, MID2, MIGA1, MIMS2, MKI67, MKLN1, MLC1, MLKL, MLLT3, MLX, MME, MMP25, MMP8, MNDA, MORF4L2, MPI, MPO, MPP1, MPRIP, MPZL1, MPZL3, MRC1, MRPL28, MRPL42, MRPL50, MRPS6, MSANTD2, MSI2, MSN, MSRB1, MTCL3, MTERF4, MTHFD1, MTHFD2, MTM1, MTRFR, MTX3, MXD1, MYBL2, MYH9, MYL6, MYO1G, MYO9A, N4BP1, N4BP2L2, NAB2, NADK, NAMPT, NAP1L1, NAP1L2, NARF, NBPF12, NBPF15, NBPF19, NBPF20, NBPF9, NCAPG, NCAPH, NCF1, NCF2, NCF4, NCOR2, NCSTN, NDC80, NDST1, NDUFV2, NEDD9, NEFL, NELL2, NFAM1, NFATC1, NFE2, NFIL3, NFKB2, NFKBIA, NFX1, NIBAN1, NIPAL3, NKD1, NLGN2, NLRC4, NLRP12, NME1, NMI, NMT2, NOL11, NOL9, NOP10, NOP2, NOP56, NOSIP, NPAT, NPC1, NPHP3, NPIPB5, NPL, NR1D1, NR1D2, NR3C1, NR3C2, NRBF2, NRDC, NSD3, NT5DC2, NT5E, NTNG2, NUDT16, NUDT5, NUMA1, NUMB, NUSAP1, OAZ2, OBSCN, ODF2L, OGA, OGFRL1, OLA1, ORC1, ORC4, OS9, OSBPL5, OSGEPL1, OVGP1, P2RX1, P2RX5, P2RY10, P2RY13, PADI2, PADI4, PAG1, PAIP2B, PAK1, PALM2AKAP2, PALS1, PANX1, PAPOLA, PAQR4, PAQR8, PARP6, PARP8, PARP9, PASK, PATJ, PBXIP1, PCED1B, PCGF5, PCLAF, PCM1, PCMT1, PCMTD2, PCNA, PCNX2, PCYOX1, PCYOX1L, PDCD4, PDE4DIP, PDE7A, PDE8A, PDGFB, PDGFD, PDIA3, PDIA6, PDK1, PDLIM1, PEBP1, PELI1, PEX26, PFKFB2, PFKFB4, PFN1, PGAM1, PGD, PGM2L1, PHB1, PHC2, PHC3, PHF20L1, PHF3, PHOSPHO1, PICALM, PIF1, PIGK, PIK3AP1, PIK3CA, PIK3CD, PILRA, PIM2, PIP4K2A, PKIA, PLBD1, PLCG2, PLD1, PLD6, PLEKHB1, PLEKHH2, PLEKHO2, PLK1, PLOD1, PLSCR1, PLXDC1, PLXDC2, PLXNA3, PLXNC1, PNMA1, POGK, POLH, POLI, POLQ, POLR1D, POLR3GL, POMP, POU2F2, POU6F1, PPIF, PPM1K, PPP1R15A, PPP1R2, PPP1R3E, PRC1, PRDM1, PRDX3, PRELID1, PREP, PREX1, PRF1, PRKCA, PRKCB, PRKCD, PRKX, PRR11, PRRG4, PRXL2B, PSEN1, PSIP1, PSMA1, PSMA4, PSMA5, PSMA6, PSMB2, PSMB3, PSMB4, PSMD2, PSMD8, PSME1, PSTPIP2, PTAFR, PTEN, PTGDR2, PTGDS, PTGER4, PTGS2, PTPN12, PTPN18, PTPN2, PTPN7, PTPN9, PTPRE, PTPRJ, PTTG1, PURA, PUS7L, PXK, PXN, PYGL, QPCT, QSOX1, RAB13, RAB27A, RAB27B, RAB31, RAB32, RAB3D, RAB3GAP1, RAB3IP, RAB44, RAB5IF, RAB7A, RAB8A, RABGAP1L, RABL2A, RAC1, RAC2, RADX, RALA, RALB, RAP1GDS1, RAPGEF1, RAPGEF6, RARG, RASGRF2, RASGRP1, RASGRP4, RASSF2, RASSF5, RBBP8, RBL2, RBM12B, RBM43, RBM5, RBM8A, RBMX, RBP7, RBSN, RCAN3, RCN1, REPS2, RETREG1, RGCC, RGL4, RGPD1, RGPD6, RGS18, RGS2, RHOA, RHOF, RHOH, RIF1, RIMKLB, RLIM, RMND5B, RNASE2, RNASE6, RNASEL, RNF103, RNF13, RNF135, RNF144A, RNF144B, RNF149, RNF175, RNF216, RNF43, RP2, RPE, RPL11, RPL12, RPL15, RPL17, RPL22, RPL23, RPL27, RPL3, RPL30, RPL31, RPL32, RPL34, RPL35A, RPL36A, RPL37, RPL38, RPL39, RPL4, RPL41, RPL5, RPL6, RPS12, RPS15A, RPS18, RPS20, RPS23, RPS24, RPS25, RPS27A, RPS27L, RPS29, RPS3A, RPS6, RPS6KA5, RPS8, RRAS2, RRM2, RSF1, RTF2, RTKN2, RTN3, RUNX1, RUNX3, RYK, S100A11, S100A12, S100A8, S100A9, S100P, S1PR1, SAAL1, SAMD12, SAP30, SAPCD2, SARAF, SARM1, SAT1, SATB1, SBDS, SCAF11, SCAI, SCD, SCIMP, SCLT1, SCO1, SCPEP1, SCYL3, SDHC, SDR42E1, SEC14L1, SEC22C, SEC62, SECTM1, SELL, SELP, SEMA4A, SEMA4B, SEMA4C, SEMA5A, SERINC5, SERPINA1, SERPINB1, SETBP1, SF1, SFI1, SFMBT1, SFT2D1, SFXN1, SGMS2, SGSH, SGSM2, SGTB, SH2B1, SH2B3, SH3BP2, SH3GLB1, SHCBP1, SHTN1, SIDT2, SIGLEC10, SIGLEC14, SIGLEC7, SIL1, SINHCAF, SIPA1L1, SIPA1L2, SIRAL2, SIRPA, SIRPB1, SIRPB2, SIRT2, SIRT6, SKAP2, SKP1, SLA, SLAMF1, SLAMF6, SLC11A1, SLC14A1, SLC16A10, SLC16A3, SLC16A7, SLC18B1, SLC19A1, SLC1A4, SLC1A5, SLC22A15, SLC22A23, SLC22A4, SLC22A5, SLC25A3, SLC25A37, SLC25A44, SLC25A5, SLC2A5, SLC2A8, SLC31A1, SLC31A2, SLC35D2, SLC35E2B, SLC35F6, SLC36A1, SLC39A11, SLC39A8, SLC43A1, SLC43A2, SLC5A3, SLC7A5, SLC7A6, SLC7A7, SLC8A1, SLC9A6, SLC9A7, SMAP2, SMARCD3, SMIM7, SMYD5, SNED1, SNRNP70, SNRPA1, SNRPN, SNTB2, SNX1, SNX10, SNX11, SNX27, SNX3, SOCS1, SOD1, SOD2, SORT1, SP100, SPAG5, SPI1, SPICE1, SPIDR, SPON2, SPOPL, SPRYD4, SPTAN1, SPTBN1, SPTLC2, SQSTM1, SRA1, SRBD1, SRGAP2, SRGN, SRRM1, SRSF8, SRSF9, SSBP2, SSH2, ST14, ST6GAL1, ST6GALNAC3, ST8SIA1, STAMBPL1, STAT3, STAT5B, STEAP4, STIM1, STING1, STK4, STMN1, STRBP, STRIP2, STS, STT3B, STX10, STX11, STX16, STX3, STX7, STXBP1, STYK1, SUGP2, SUN1, SUPT4H1, SUSD1, SUSD4, SUSD6, SVIP, SYNE1, SYNE3, SYNJ2BP, SYPL1, SYTL3, TAB2, TAF4B, TAF9B, TAGAP, TALDO1, TAP1, TAPT1, TASOR2, TBC1D1, TBC1D10A, TBC1D4, TBC1D7, TBC1D8, TBXAS1, TC2N, TCEA3, TCF7, TCIRG1, TCN2, TCP11L2, TCTA, TDP1, TECPR2, TESC, TESPA1, TFDP1, TFEB, TFEC, TGOLN2, THBS4, THEM4, THRA, TIAM1, TIMELESS, TIMM17B, TIMP2, TK1, TKT, TLE1, TLE4, TLE5, TLN1, TLR2, TLR4, TLR6, TLR8, TM6SF1, TM7SF3, TMCC3, TMCO1, TMCO6, TMED4, TMEM106B, TMEM116, TMEM123, TMEM127, TMEM140, TMEM14C, TMEM165, TMEM170B, TMEM200A, TMEM243, TMEM245, TMEM41B, TMEM63A, TMEM65, TMEM87B, TMT1A, TNFAIP2, TNFAIP8, TNFRSF10A, TNFRSF10C, TNFRSF10D, TNFRSF11A, TNFRSF1B, TNFRSF25, TNFSF13B, TNIK, TNRC6A, TNS3, TOGARAM1, TOGARAM2, TOMM20, TOMM7, TOMM70, TOP2A, TOPBP1, TOR1A, TOR4A, TP53BP1, TPCN1, TPCN2, TPI1, TPM2, TPM4, TPP2, TPPP, TPRG1L, TPST1, TPT1, TPX2, TRA2B, TRABD2A, TRAF1, TRAF3IP3, TRAF5, TRAF7, TRAK2, TRAM1, TRAT1, TREM1, TRIB1, TRIM2, TRIM21, TRIM23, TRIM25, TRIM4, TRIM44, TRIM52, TRIM69, TRMO, TRPC1, TSC22D3, TSHZ3, TSPAN14, TSPAN18, TSPAN5, TSPYL2, TSPYL4, TTBK2, TTC3, TTC38, TTC39B, TTC39C, TTC9, TUBA1B, TUBA1C, TUBA4A, TUBB4B, TUBE1, TULP4, TUT7, TXN, TYMS, UBE2A, UBE2D1, UBE2D2, UBE2J1, UBE2L6, UBN1, UBR3, UBXN2B, UCK2, UFL1, UHRF1, UPF2, UPP1, UQCRH, USB1, USP15, USP28, USP37, USP44, USP46, USP53, UXS1, VAMP2, VAMP4, VAPA, VASP, VAV3, VDAC1, VDR, VENTX, VIM, VMAC, VMP1, VNN1, VNN2, VPS13A, VPS26A, VPS35, VSIG1, VSIG4, VSIR, WARS1, WAS, WDFY3, WDHD1, WDR19, WDR36, WDR45, WDR59, WDR6, WDR73, WDR82, WDR89, WDSUB1, WHRN, WNT10A, WNT7A, WSB1, WWP1, XKR8, XPC, XPNPEP1, XPO4, YARS1, YPEL1, YWHAE, YY1, ZBED4, ZBED5, ZBTB18, ZBTB24, ZBTB25, ZBTB40, ZBTB44, ZC3H12D, ZDBF2, ZDHHC11B, ZDHHC2, ZDHHC23, ZDHHC7, ZEB1, ZEB2, ZFP14, ZFP28, ZFP3, ZFP36, ZFYVE9, ZKSCAN8, ZMAT1, ZMYM2, ZMYM3, ZNF10, ZNF101, ZNF106, ZNF121, ZNF134, ZNF136, ZNF138, ZNF14, ZNF141, ZNF175, ZNF181, ZNF208, ZNF211, ZNF217, ZNF224, ZNF24, ZNF251, ZNF264, ZNF274, ZNF304, ZNF331, ZNF337, ZNF33B, ZNF347, ZNF354C, ZNF382, ZNF395, ZNF397, ZNF41, ZNF43, ZNF431, ZNF436, ZNF439, ZNF44, ZNF440, ZNF441, ZNF467, ZNF480, ZNF507, ZNF510, ZNF518B, ZNF525, ZNF528, ZNF549, ZNF550, ZNF551, ZNF558, ZNF561, ZNF563, ZNF577, ZNF581, ZNF585B, ZNF587, ZNF605, ZNF611, ZNF615, ZNF621, ZNF623, ZNF671, ZNF677, ZNF701, ZNF717, ZNF736, ZNF737, ZNF766, ZNF770, ZNF776, ZNF792, ZNF799, ZNF813, ZNF827, ZNF844, ZNF862, ZNF891, ZNF91, ZSCAN18, ZYG11B
Column: 12920_2018_376_MOESM8_ESM.xlsx-GCA_T3_vs_Control_2-geneID
Caption: during the acute phase of disease and then normalising as disease quiesces. From the CD**8**  Table S5. Differential expression results CD8. (XLSX 1097 kb)

Paper: PMC6057030 (part 2 of 3)
